Gene lists read by software from the paper's tables and supplementary files (Rummagene). Names were converted to human gene symbols, whatever the organism studied; row order is not kept.

Genes (8): ABCA1, ABCA7, ABCB1, ABCC1, ABCG2, LRP1, SLC1A2, SLC2A1
Column: v1.xml-Table_1-Transporter

Paper: PMC5056151
